Gene lists read by software from the paper's tables and supplementary files (Rummagene). Names were converted to human gene symbols, whatever the organism studied; row order is not kept.

Genes (7): CCL19, CXCL1, IL10, IL17A, IL17C, IL6, MMP10
Column: srep39716.nxml--Protein
Caption: some other proteins were separated with at least 0.5 NPX difference between group means (**Table 3**)  Separated proteins (> 0.5 NPX fold change of log2 data) between the different subgroupsBDNFCXCL9Increased NPX for patients w/o ISCXCL11FGF-194E-BP1TNFSF14SIRT2CCL4

Genes (7): BDNF, CCL4, CXCL11, CXCL9, FGF19, SIRT2, TNFSF14
Column: srep39716.nxml--Increased_NPX_for_patients_w_o_Tx

Paper: PMC5206650
